Paper: PMC8062477
Gene lists read by software from the paper's tables and supplementary files (Rummagene). Names were converted to human gene symbols, whatever the organism studied; row order is not kept.

Column: 41525_2021_Article_192.nxml--Gene_s
Caption: A total of 1**2**  Genetic diagnoses and effect on managementARID1BPOLR1Cc.326G>ATPM1PHEXJAG1NF1Inherited (maternal)KMT2DCHD7FOXF1ZEB2TSC2
Genes (11): ZEB2 ARID1B JAG1 POLR1C TSC2 KMT2D PHEX CHD7 TPM1 NF1 FOXF1
